Gene lists read by software from the paper's tables and supplementary files (Rummagene). Names were converted to human gene symbols, whatever the organism studied; row order is not kept.

Genes (5): BRAP, ALDH2, ATXN2, NOTCH4, FTO
Column: msse-57-2736.nxml-TABLE_2-Gene_Loci

Paper: PMC12893172
